Paper: PMC9361634
Gene lists read by software from the paper's tables and supplementary files (Rummagene). Names were converted to human gene symbols, whatever the organism studied; row order is not kept.

Column: 12885_2022_9925_MOESM9_ESM.xlsx-Sheet1-Supplementary_Table_8_75_final_targets_mRNAs_in_the_CeRNA_network
Caption: pivotal mRNA expression by targeting miRNAs in HCC. First, 362 pairs of interaction between **8**  Additional file 9: Supplementary Table 8. 75 final targets mRNAs in the CeRNA network
Genes (75): CYP1B1, JPH1, CCNB1, PBK, ITGA2, TKT, ANKRD29, RBL1, KIAA1549, PHF19, E2F2, LZTS1, JAG2, FOXF2, DLG5, PRKAA2, E2F1, MSH2, LPCAT1, EZH2, PLXNA1, CDC25A, SCAMP5, CHAF1A, AHNAK2, IL11, OSBPL3, CMTM4, RACGAP1, CBX2, GLUL, ACSL4, NETO2, OSR1, POLQ, STC2, LRRC1, EGLN3, SQLE, NTF3, MCM4, HOXA10, CHEK1, MAP3K9, AXIN2, KPNA2, ATAD2, GNAL, FOS, ULBP2, EDIL3, TGFB2, TPM2, BMP8B, SOX4, RRM2, ANKRD52, CLSPN, GINS4, KIF23, FOXQ1, ZWINT, CDCA4, LAMC1, E2F7, CEP55, CCNE1, EIF5A2, G6PD, RAB34, DEPDC1, HOXA3, PLAG1, SLC7A11, PFKP

Column: 12885_2022_9925_MOESM3_ESM.xlsx-Sheet1-Supplementary_Table_2_The_results_of_correlation_analysis_of_m6A_regulators_and_lncRNAs
Caption: correlation analysis was performed to mine lncRNAs related to one or more of the **2**  Additional file 3: Supplementary Table 2. The results of correlation analysis of m6A regulators and lncRNAs
Genes (16): RBMX, METTL3, HNRNPA2B1, YTHDC1, HNRNPC, YTHDF3, YTHDF1, RBM15B, YTHDC2, RBM15, VIRMA, METTL16, YTHDF2, FTO, METTL14, IGF2BP1
